Source: Rummagene, which extracts columns of genes from supplementary tables. Genes are given as human symbols even where the study used another organism, and not in the table's order.

Genes (308): AAGAB ABT1 ACTB ADIPOQ ADIRF ADM ALCAM ALDH1A2 AMBP AMBRA1 ANAPC15 ANP32E AR ARB2A ARFGAP2 ARHGAP32 ARIH2 ARMH3 ARPC5 ASB8 ATIC ATP2B1 ATP5MC2 ATP6V1D ATP8B3 ATXN7L1 BAZ2A BBS1 BCAM BCS1L BLCAP BSDC1 C2orf42 C5orf15 CA9 CALML4 CAMK2N1 CAMLG CCL2 CCL7 CD151 CDC25C CDCA8 CDK14 CDKAL1 CDO1 CEACAM1 CENPA CERS4 CHEK1 CHIC2 CHMP2A CKLF CLC CLGN CNPPD1 COL4A5 COPS3 COPS7A COX15 CREB3L2 CRY2 CSN2 CSTPP1 CTPS1 CTSV CXCL8 CYB5A CYB5R3 DBP DCLRE1C DCTD DDX28 DEPDC1 DGKD DKK2 DNAI7 DNAJB2 DPH5 DRG1 DSCC1 E2F3 EDRF1 EEF1D EIF3I ELAPOR1 ELAVL1 EMC1 EN1 ESYT1 FABP4 FAHD2A FAM120A FAM149B1 FAU FDXR FKBP10 GADD45A GALE GALNT6 GAS2L1 GATA3 GEMIN4 GK GLDC GMPPA GOLGB1 GPR19 GRB10 GSC2 GSTT1 GTSE1 H2BC12L HDAC4 HECTD3 HIF1AN HIVEP1 HMBS IFI44 IFT46 IGF2BP3 IL1B IL6 IMPA2 JHY JOSD1 KANK1 KCNK15 KIAA0232 KIF14 KIF3B KIFC1 KLF5 KMT5B KRT18 KRT33A KRT7 LETMD1 LMO4 LRRFIP1 LSM2 MADD MALT1 MAPK1 MAPT MARCO MAST1 MAST4 MBNL2 MCCC1 MCM2 MCM5 MDFI MFF MKNK1 MKS1 MMP1 MMP12 MNS1 MOCS2 MRAS MRTFB MYG1 MYO1B N4BP2L2 NABP1 NCAPH NDC80 NDEL1 NDNF NDRG1 NDUFA10 NDUFA2 NDUFS3 NECAP1 NEK2 NFX1 NHERF1 NMB NME5 NOTCH1 NPPC NRIP1 NUP210 NUP50 ORAI3 PAGE1 PCBP2 PCDH7 PCDHB11 PCNA PDE10A PDE9A PDK1 PER2 PFDN1 PFDN5 PIGV PIMREG PIP4K2C PITPNA PLAUR PLIN1 PLIN2 PLSCR1 POLR2F PPARG PPFIBP2 PPP1R2 PPP1R7 PPP3CA PRKAG1 PTPN14 PUM3 R3HDM2 RAB5B RAP2B REEP5 RETREG2 RFC3 RGS16 RHAG RPL22 RXYLT1 S100A1 SAP30 SAXO6 SCN11A SCRG1 SDC4 SERBP1 SERPINE1 SFRP1 SFXN3 SH2D2A SHOC2 SIGMAR1 SIK2 SKAP1 SLC2A5 SLC4A8 SMC4 SMN1 SNCAIP SNRNP27 SOSTDC1 SRGN SSH3 ST6GALNAC5 STEAP1B STN1 SUMO4 SUOX SYF2 SYT17 TBC1D16 TESK1 TEX2 THADA THEMIS2 THNSL2 THOC6 THYN1 TIPIN TM7SF2 TMBIM4 TMEM109 TMEM135 TMEM158 TMEM222 TMEM38B TMEM41B TNFRSF10D TNRC6B TPCN1 TRAPPC12 TREM1 TRPC7 TSPAN15 TSPAN31 TSSC4 TTC12 TUBB6 TXLNA TXNL4A TYMS UBE2S UBXN2B UGT2B17 UNC119B UQCC1 USP18 UST VAV3 VCPIP1 VGLL1 VKORC1 VPS11 VPS37B WBP11 WBP1L WWP1 XAB2 ZC2HC1A ZNF214 ZNF329 ZNF652 ZNF706
Column: pone.0244693.s001.xlsx-Sheet1-Gene_Symbol
Caption: candidate genes for modeling with a P-value less than 0.01 using the log-rank test (**S1 Table**)  (XLSX)  Click here for additional data file

Paper: PMC7773205
